Paper: PMC12758028
Source: Rummagene, which extracts columns of genes from supplementary tables. Genes are given as human symbols even where the study used another organism, and not in the table's order.

Column: Supplementaryfile1.docx-0-Target
Genes (9): CD19 CD22 CD33 CD5 CD70 CLEC12A IL3RA KLRK1 TNFRSF17
